Paper: PMC6317919
Gene lists read by software from the paper's tables and supplementary files (Rummagene). Names were converted to human gene symbols, whatever the organism studied; row order is not kept.

Column: CAS-110-245-s005.xlsx-Sheet1-Table_S3_Real-time_qPCR_primers
Caption: Click here for additional data file
Genes (9): AMIGO1 CIB1 DYNLL2 EFNA1 EPHA2 GAPDH SNAI2 TGFB2 TGFBR3
